Paper: PMC7927156 (part 1 of 2)
Source: Rummagene, which extracts columns of genes from supplementary tables. Genes are given as human symbols even where the study used another organism, and not in the table's order.

Column: NIHMS1658641-supplement-6.xlsx-Section_I_-_Rho_Null_DEGs-HGNC_Gene_Name
Caption: fibroblasts, including those associated with extracellular matrix organization and the complement cascade (Figure S3B; **Table S5**)
Genes (737): PABPC5 ADAMTS3 PGF WNT11 IFIT2 SEMA4D SCN1A PCDHGA4 PROK1 SOX9 PTGIS HORMAD1 SYNPO2L LMCD1 GXYLT2 DNAJC22 DPT PLEKHG4B MASP1 LRRN3 EPHB3 SEMA3B PALM KIF26A RNF128 ENPP5 KLF8 PRRG4 PDGFRL ETV1 GPR3 TRIM7 TENT5C ST6GALNAC5 GUCY1A2 PLEKHG1 B4GALT6 MAGEL2 SLC22A23 ISM1 C1QL3 KRT14 PIEZO2 CHI3L1 C1orf21 MT2A ESM1 HHIP OLFML2A RTN4RL1 GAS7 TGFBI KCND3 CFAP46 GDPD5 OVCH2 S100A9 STK32B PCOLCE PRUNE2 TSPAN13 C1orf116 IL7 ANGPTL2 ENPP4 HMSD CFI MAN1C1 KIAA0408 CST2 RPP25 NOTCH3 ABCB4 C4B FLNC PAPPA2 SERPINB5 KBTBD11 TBX4 C11orf87 SHTN1 CERS4 NPAS1 ISLR PLCXD1 ZNF467 PTGER3 MT-ND4 GCH1 CPXM1 SLC4A4 PON3 GBGT1 SNAP25 PALM3 ROR1 HERC4 COLEC12 EMB BCL2L11 TP53I11 ARHGEF3 HMGA2 CCN5 MESP1 AXIN2 ACVR2B SPON2 PIK3C2B ARFGEF3 FBXL22 EREG COL6A2 PPP4R4 KISS1 NMNAT2 PTPRD SBSPON RGS20 EMX2 PELI2 NPTX2 RAVER2 ADH1B GPRC5A ZNF280A EBF4 RSPO4 SOX5 MAPT CST1 PTK2B EIF4E3 SCN5A CH25H LRP1B TNXB ATP6V0A4 GUCY1B1 STON2 SPRR1A ZNF219 SUSD3 CARD9 DACH1 MT-ND5 INAFM2 ABCA1 ADGRL4 NR1H3 LRRC32 RSPO3 BMF FRMPD4 ATP2A3 TEX29 TNFRSF21 PRXL2A SMPDL3A FAM171A2 APCDD1 SESN3 PLXNC1 ANKRD65 SKIDA1 HOXD3 TNFAIP8 RIMS1 SCUBE3 KLHL13 SERPINB7 PCDHGB7 PKP1 TMEM150C FBP1 CRIP1 SRD5A2 ALDH1A3 OLFML2B TNC KREMEN1 CPB1 FOLR3 THEMIS PLBD1 FMO2 CHRD RASGRP2 VWA1 MMP11 LDLR TENM3 SCN2A PER3 DSC3 PALMD PODNL1 FOXI3 PRSS2 CGREF1 CATSPERT ROBO2 PPARGC1A TOX KLHL23 USP43 RXFP1 CELSR1 PLEKHA5 CRABP2 DCN ACP5 MT-ATP6 ELAPOR2 ART5 FAM174B GCK GPR183 PLXDC1 CBX2 MACIR PLCXD3 CNTNAP3B LY75 LPAR3 FMO1 SLC37A1 PRPS1 GATA3 VASH1 GPR78 GIPC3 KIF5A LRRC61 DLX4 EPHX2 CACHD1 SULF2 MYBL1 ZNF853 GPC2 DRC11 ZG16B CDCP1 A2M NHSL2 VAT1L FMOD RIPK3 SPP1 SOD2 SIX2 KRT5 COL6A1 SERPINE1 SHISAL1 SLC7A14 BCAM MSX2 MT-CYB SLC38A12 SCD CCDC68 S100A14 HERC5 MT-ND3 KRT6B SPRY1 EFS DMTN SPESP1 FOXC2 AMOT OLFM1 NFE2 LAMA5 MAN1A1 GFRA1 P2RX5 SOX11 APOC1 CDO1 NPM2 PLCXD2 SFN PNMA3 FADS1 KCNH5 DCHS1 ARHGAP28 CLUL1 LCE2A LHX2 IGFBP2 MYPN CASS4 C22orf15 RNF212 GPM6B LCE4A MT-CO3 POSTN NEFH ANKRD33B SPRR1B STK26 SERPINF1 EPHB6 EFNB3 THSD1 FAM20A CYP7B1 PURG C10orf105 ST3GAL6 MAP1LC3C CCDC102B F7 MN1 B3GNT5 NXPH3 RNF175 MUC1 MET CFD PRSS1 BNC1 METTL24 RNF150 COL14A1 COL21A1 TMEM37 NLRP10 CDKN1C OXT HTR2B CHN2 CLDN23 GDF7 AADACL4 EBF3 TMEM119 PCOLCE2 SLITRK1 DENND11 MPZL3 INPP5J EPHA2 LDB2 PCDHA12 ZIC4 NOS3 DAB1 OR5P3 RARRES2 IMPA2 OR10A3 TSPAN2 DMKN ASB5 MALL CHDH TSPOAP1 MFAP5 GRIA1 KLK1 PKD1L2 PKIA ROR2 CCNJL RBPMS2 PTGFRN CLIC6 STMN3 COX7A1 SDR42E1 GNA14 FOXL1 TTLL10 FOXL2 ACTC1 SYNDIG1 RGS4 ALX1 IL17RD MT-ND1 BOC PDPN LRFN1 RADIL LRIG3 SALL4 MYOZ2 SMR3B MT-ND6 GPAT2 GALNT3 DENND2B HOXB13 HOXD4 RIPOR3 SNED1 DOK5 CDON CLCN4 C1orf115 CLDN1 KSR1 XPNPEP2 CFB G0S2 EGFL6 GJA5 HTR1B TNFSF9 RGMA P2RX7 CPA1 TNFRSF12A GRHL1 PDGFD KCNK15 NT5DC3 ITGA2 C7 CPXM2 THPO SLC39A8 PDK3 CALML3 AMZ1 CCL11 MACROH2A2 MAP3K8 TXNIP S100A8 CCND2 EFNB1 ZFP92 SLC15A2 FNDC1 SLC25A29 KRT6C PCDH7 SLC1A3 SLCO2A1 C1R RAPGEF6 MT-CO2 LRRN1 DCBLD2 KRT6A FAM180B NTN1 NPTX1 COL5A3 BRINP1 SFTPD CPZ GUCY1A1 ARHGAP26 PCBP3 SHROOM4 HOXC8 MPP7 CHMP4C GRID1 PIM1 KRT8 BHLHE22 RASSF5 ALX3 ITGA3 PTX3 GALNT16 RUBCNL ADGRD1 TUSC1 MT-CO1 EDARADD TSPAN11 OLFML1 WNT9A RASSF4 HSD17B2 IL34 ADRA1B MPC2 KCNS2 GYG2 BAIAP2L2 CXCL12 IL32 AMPH OR10A6 APBA2 CTSH ELOVL2 FGFBP1 TLE3 SNCA LAMC2 LTBP4 GCNT2 NOXA1 PODXL ELANE TOX2 DSC2 MCTP1 SMURF2 OLFML3 MYEOV KRT19 CACNA1H SETBP1 JPT1 C14orf132 APOE MUC7 ROBO3 CADM1 SPDL1 BCL3 PPL NCF2 OBSCN KRT81 DNM1 RASL12 CRIP2 RASGEF1C SMCO3 CLDN11 GDF5 KCNB2 PDLIM5 KRTAP2-3 LSAMP SFRP2 MTCL3 SHOX2 TMEM255A GPRC5B SEMA6D FADS2 ST6GAL1 KRT34 SOBP MT-ND4L ID3 SDC3 ALPL NEK7 CCN4 XG STYK1 SRRM3 CYTL1 ZNF704 SERPINI1 KCTD12 HOXB2 FZD8 PDGFRA SEMA7A RUNX1T1 ADRA1D RGS11 C1RL PYGL IL1R1 SUSD2 FGF7 C1S HHEX OR1Q1 UCP2 REN VANGL2 LRRIQ1 OR5P2 FOXL2NB GAS1 CDC50B S100A7 TMEM132D PRELP CELA3A HOXC4 INSYN1 SNCAIP IFIT1 PIANP CCND1 LGALSL RTN4RL2 SYCE1 ACSS1 NFATC2 SLC22A17 CHRM3 XAGE2 NRN1 PDE3A FRMD3 TSPAN18 PEG10 XDH ADAMTSL1 FCRLA MT-ND2 GABRB3 SLIT3 EPHB2 RETREG1 WNT2 SLC6A15 ISL1 RNF180 ADAMTS10 ASIC1 VCAN PCLO PDE8B CEMIP GLDN NDN RASSF9 MYLIP ISG15 PRLR SRGN MTUS1 ADAMTS15 PI3 PNLIP ID1 GLIPR1 NCEH1 C3 DOCK2 HTRA3 ARHGAP42 CDX1 MXRA5 ANG MT-ATP8 SPATA12 TRPM3 COL4A4 COL26A1 CLU HRH1 RAP1GAP2 PLCB4 ZNF608 CYGB C2 GPR68 PCDHGB1 NTM VWA5A ITGA6 UAP1 OASL STMN2 KCNE3 ROS1 LRRC2 HOXC10 EXTL1 HBEGF OLFM2 AFF2 ARRDC4 ANKRD1 PRAC2 SLC7A5 RSPO2 SYTL3 PKDCC NCAM2 TCF21 STRA6 ZNF208 INSIG1 FOS ACKR3 SFRP4 MAP2K6 LYPD1 TM6SF2 SMO GBP2 RAB42 PLAT GPAT3 EPGN MARK1 ADAM22 RNASE4 RTP4 SLC16A14 OMD HPSE2 AFP THRB GJB2 ACOT1 ACTG2 LCNL1 CLEC2B HUNK CCDC85A EYA2 NLGN4X KCNJ2 SLC29A2 UBL4B ALX4 SLC7A4 PCSK9 PNMA2 RNF144A MMP12 MAF EVL ZNF334 PPP1R13L RCAN2 KIF12 CXCL14 WNK4 PTGDS NDUFAF8 CYP1B1

Column: NIHMS1658641-supplement-5.xlsx-Section_IV_-_Metabolic_GeneSet-Metabolism_Genes
Caption: native BJ parent cells at the fibroblast, iPSC, and MSC fates, respectively (Figure 5A; **Table S4**)
Genes (60): SRD5A3 PEMT PIGP AACS ATP6V1G1 ACO1 GAL3ST1 CYP2F1 NMNAT1 POLR2G XDH CARS2 HS3ST3A1 RPE ENPP3 AOX1 CHST2 UGT1A10 RPE65 CYP2E1 CA5A NT5C2 ALAS1 CYP46A1 SULT1E1 PDHB A4GALT GCK ALDH1A3 CNDP1 MBOAT2 ACP4 METTL6 GALNT4 DSE ENGASE EPHX2 CPT1A AMD1 ACOT4 GLUD2 ALG13 IDH3B GGT7 ACSS2 GGPS1 B3GNT4 MAOB MTHFD2 ENPP2 MPI ST6GALNAC4 SUV39H2 SRM SOAT1 JMJD7-PLA2G4B HS3ST5 QDPR PLCB2 PPCS

Column: NIHMS1658641-supplement-5.xlsx-Section_IV_-_Metabolic_GeneSet-Unnamed_3
Caption: native BJ parent cells at the fibroblast, iPSC, and MSC fates, respectively (Figure 5A; **Table S4**)
Genes (56): DARS2 TECR ALDH1B1 B3GALT5 SRM GALK1 POLR2G GPAM UQCR10 B3GALT6 ECHS1 ST6GALNAC3 SLC27A5 NT5C2 PLA2G6 PAPSS1 PCK2 CYP2E1 AASDHPPT PIGW RPIA SGPP2 CYP3A5 UGT1A8 PDSS1 HPSE GLYCTK DOLPP1 CSAD EXT2 PMM2 VARS2 AKR1C4 COX10 ALPP MAOB LSS ALDH3B1 GLB1 B3GNT2 GCK GFPT2 CPT1C GALNT15 ENPP3 PLA2G15 DLST CA5B GGT1 GART PAFAH1B1 ALAS2 MAOA PDHB AHCY PLCB1

Column: NIHMS1658641-supplement-5.xlsx-Section_IV_-_Metabolic_GeneSet-Unnamed_4
Caption: native BJ parent cells at the fibroblast, iPSC, and MSC fates, respectively (Figure 5A; **Table S4**)
Genes (63): AGXT2 SULT1A4 GALNTL5 GLYCTK GFPT2 ALDH3B2 UGT1A7 GLB1 DLST CYP2J2 GSTP1 MTHFD2 ST6GALNAC6 PGK2 BAAT CHPF TYMS GGT5 ADI1 SQLE PIGM PANK3 GPD1 IDO2 ST3GAL6 HMGCS2 MAOA RPN1 PCK2 GLUD2 PMM1 ENPP1 HPSE2 INPP1 RARS1 CA6 ALOX5 ABAT ALDH9A1 ENPP3 ACADS UGT2B28 POLR2H ALPG NDUFA5 MANBA GLA PLPP3 ECHS1 ME3 UGT1A10 RPE PLA2G2E IARS2 ALDH1B1 CYP3A5 PGM2 EXT1 B3GNT2 BUD23 LIPG HPD AKR1C4

Column: NIHMS1658641-supplement-5.xlsx-Section_IV_-_Metabolic_GeneSet-Unnamed_5
Caption: native BJ parent cells at the fibroblast, iPSC, and MSC fates, respectively (Figure 5A; **Table S4**)
Genes (61): COXFA4 ALG14 FTCD GLB1 IPMK PGLS ACADSB GALC EPHX1 HSD3B2 ALDH1B1 ENPP3 IDI2 PPCDC POLR2E SULT1A3 SEPHS1 CYP4A11 GSTT2 CYP7B1 DHFR UGT1A7 EBP GPD1L MAOB PGK1 CHST1 GALK1 ALAS2 GALNT6 UGT1A6 ALDH3A2 GLS2 PLA2G10 ENPP1 XYLT1 DGKZ UPB1 ALDH9A1 PDHA1 ACADS CYP3A4 B4GALT1 ACP6 PIGN GGT1 MAN2B1 CPS1 GALE AOX1 FUT9 CA12 CS FBP2 ELOVL5 NDST3 B4GALNT1 AHCY LPCAT1 AMY2B GRHPR

Column: NIHMS1658641-supplement-5.xlsx-Section_IV_-_Metabolic_GeneSet-Unnamed_6
Caption: native BJ parent cells at the fibroblast, iPSC, and MSC fates, respectively (Figure 5A; **Table S4**)
Genes (61): GGT1 HADHA ARG1 SGMS2 PFKM PDHB POLR2F CYP3A4 AKR1C4 ABAT ALDH2 PLA2G2A B3GNT5 CYP2J2 AGXT2 GLS2 CS BST1 GAD1 RFK GUSB GALNT5 PAPSS2 GGH VARS2 GALE MAN1B1 ELOVL6 XYLT1 PRPS2 CYP3A5 GSTT1 ALDH1B1 POLR2E ALDH1L1 PDHA2 ST3GAL2 PIGS UGT2B28 GSTP1 LPGAT1 MAOA B4GALT1 CA7 PLA2G3 DGKE AOC2 AASDH UGT1A6 PDHA1 CYP51A1 ACADSB CHSY3 DNMT1 GBA1 HMGCS1 ALDH3A2 ENPP1 UGT1A8 PLCD1 GLB1

Column: NIHMS1658641-supplement-5.xlsx-Section_IV_-_Metabolic_GeneSet-Unnamed_7
Caption: native BJ parent cells at the fibroblast, iPSC, and MSC fates, respectively (Figure 5A; **Table S4**)
Genes (63): PCK1 ST6GALNAC5 HYAL3 HPD GBGT1 MAOA ALDH2 ACOT2 AANAT ABAT GMDS LARS1 VNN2 FUT9 ARG2 NEU4 SEPHS2 NNT YARS2 ALDH1B1 GAD1 DGKD PGM2 GLUD2 GGT1 PLCB3 PDHA1 POLR2I UGT2B28 XYLT2 AKR1B10 TYR ACP3 HSD3B1 HAO1 MTHFS PIGF ACADM GMPS ENPP6 POLR2F HSD17B4 UGT1A7 MVK ACADL GCH1 PPA2 PMM2 GSTT2 FBP2 B3GNT7 GBA1 SDS GPAM DHCR7 GALNT16 ALG3 BAAT RDH8 PLA2G4A GSTZ1 METTL6 CHST11

Column: NIHMS1658641-supplement-5.xlsx-Section_IV_-_Metabolic_GeneSet-Unnamed_8
Caption: native BJ parent cells at the fibroblast, iPSC, and MSC fates, respectively (Figure 5A; **Table S4**)
Genes (63): GSTT1 GOT2 PLA2G3 DPM2 ACAT2 AOX1 ALDH3A1 GALNTL6 CYP27B1 ALDH2 YOD1 SLC33A1 PDHA2 CHST14 TRDMT1 GAD2 RRM2B ACADM LPCAT4 ALAD UGT1A5 AOC2 MTFMT MBOAT2 CYP3A4 LALBA CYP2C18 ATP5MF WARS1 EHHADH B3GAT1 DGKH VNN1 PGM2 MDH2 PFKM POLR2J HGD COMT ADSS2 PDHA1 LARS2 PLCB4 FLAD1 ST3GAL1 PFKFB4 GLUD1 UPP2 ENPP1 METTL2B FPGS SPHK2 B4GALT1 SULT1A1 NEU2 GNS UXS1 DHRS3 SCP2 PLA2G5 CA2 FUT7 ST3GAL2

Column: NIHMS1658641-supplement-5.xlsx-Section_IV_-_Metabolic_GeneSet-Unnamed_9
Caption: native BJ parent cells at the fibroblast, iPSC, and MSC fates, respectively (Figure 5A; **Table S4**)
Genes (65): BUD23 NEU2 ALDH2 GLS HYAL4 CD38 ADSL NEU1 MDH1 UGT1A5 MBOAT7 SPR ACADM ST3GAL5 B3GAT1 CRYL1 ACAT2 PLA2G4E HPRT1 GSTP1 PFKM NDUFS7 AKR1C3 DHCR24 HEMK1 NDST1 AMT CPS1 AARS1 PGM2 METTL6 B4GALT3 UGT1A6 POLE3 PFKL SULT2B1 GGT6 PLOD2 MGAT5 GATM XDH UGDH GALNT13 GSTZ1 DNMT3A PIGQ PMM1 ELOVL2 MIOX CYP1A2 TYR VARS1 MBOAT1 WARS1 FUT6 ACAT1 PLA2G12B YOD1 CYP2C18 SMS AKR1D1 PANK1 ALDH1B1 FUT2 AOC2

Column: NIHMS1658641-supplement-5.xlsx-Section_IV_-_Metabolic_GeneSet-Unnamed_10
Caption: native BJ parent cells at the fibroblast, iPSC, and MSC fates, respectively (Figure 5A; **Table S4**)
Genes (66): ACAT2 CPOX TPI1 PTGIS ALPL CYP3A4 SUOX ACOX2 ALDH1B1 HAL PLA2G4B BCAT1 PDHA2 JMJD7-PLA2G4B ST3GAL1 GLUD1 FADS1 DNMT3B PLPP3 FUCA1 CA3 CYP4A11 MIOX CHSY1 CDA MTHFD2L ASL PIGH HYAL1 PGD HSD17B10 RPN2 FUT5 ALDH2 ADH1B GGT6 CYP2C18 ALDH3A1 PLOD1 GCNT3 MT-CYB CHAT FUT1 CDO1 ST3GAL2 UGDH MTMR6 NT5M TALDO1 FDPS AMDHD2 PANK4 PFKL GLCE MGAM POLR2I GK GSTT2 TYMS HSD17B7 ALOX15 MTMR7 SDS IDO1 FARSA LDHC

Column: NIHMS1658641-supplement-5.xlsx-Section_IV_-_Metabolic_GeneSet-Unnamed_11
Caption: native BJ parent cells at the fibroblast, iPSC, and MSC fates, respectively (Figure 5A; **Table S4**)
Genes (67): MSMO1 PDSS2 AOC3 PTS CHST11 BCAT2 ACSS1 PLA2G4E DGAT2 FADS2 TMLHE ACAT1 MTMR6 FUT4 HS3ST3B1 HNMT ST3GAL1 ADH1C HYAL2 UPB1 HAGH GSTT1 CHPT1 BPNT1 HARS1 ATP6V0A1 LPCAT1 GLS TXNRD1 HEXB HSD3B7 NADSYN1 TPI1 GALNT10 GSTO1 PLA2G2F ALOX12B GUSB FUCA2 HIBCH DHFR LDHC CA4 PGP UGT2A1 CKMT1A ALDH7A1 BLVRA UGDH POLR2J GYS1 LCMT2 CYP2D6 MGAM GNPDA2 ACAT2 B4GALT2 COMT ADO TKT PIGO NEU1 STT3A INPP5A CAT MCEE CYP7A1

Column: NIHMS1658641-supplement-5.xlsx-Section_IV_-_Metabolic_GeneSet-Unnamed_12
Caption: native BJ parent cells at the fibroblast, iPSC, and MSC fates, respectively (Figure 5A; **Table S4**)
Genes (65): P4HA2 AOC3 JMJD7-PLA2G4B SHMT1 GK2 B4GALT4 ADH4 FDFT1 MTHFD1L PTDSS1 IMPDH1 PMVK IL4I1 ACAT2 HK2 ACER2 CYP11A1 FH SPAM1 UGT2A1 HEXB GNMT GSTA5 DPYS AGPS NUDT12 OXCT1 CYP27A1 ABAT ATP6V1G2 ALPI CYP4F2 GMDS PAPSS1 PAH CHPF2 FADS2 AGA NME6 ST6GALNAC1 PIGG MGAT3 INPP5B FBP1 GUSB EHMT2 PHPT1 ALDH2 DDC GYS2 CHST13 ASL ACADVL ADH1B HS2ST1 POLE3 HADHA IARS1 FUT3 UGT2B28 AKR1C3 ACOX3 GLS2 SARS2 NAGA

Column: NIHMS1658641-supplement-5.xlsx-Section_IV_-_Metabolic_GeneSet-Unnamed_13
Caption: native BJ parent cells at the fibroblast, iPSC, and MSC fates, respectively (Figure 5A; **Table S4**)
Genes (61): MAN2C1 GLA ACY3 RARS2 MTHFD1 BUD23 PLA2G6 PFKFB3 UGT1A9 SDHD MTHFD1L PAPSS2 COASY PECR HK2 TKTL2 MGST2 ACAT2 SULT1A2 INPP4A ACHE ACAA2 GSTZ1 NT5C1B IL4I1 ALDH6A1 FMO4 CHST4 ADSS2 CHST15 SMS HS6ST2 POLR1D ADH5 PIGZ SC5D AMACR HGSNAT DAD1 UGCG EHHADH ACOX3 UXS1 ADH1B FUT2 ST8SIA1 ATP6V0B HADH CYP2C18 IMPDH2 BLVRB GOT1 GALNT9 ALDH9A1 AKR1C3 ACAT1 SHMT1 DHDDS MTMR1 HK1 GLUL

Column: NIHMS1658641-supplement-5.xlsx-Section_IV_-_Metabolic_GeneSet-Unnamed_14
Caption: native BJ parent cells at the fibroblast, iPSC, and MSC fates, respectively (Figure 5A; **Table S4**)
Genes (63): CA8 PTGES2 B3GALT4 PGD UGT1A5 SCD5 DPYD ACAA2 PNPT1 DCXR GALNS FUT1 HAO2 ACSS1 NARS1 PLA2G2E PRDX6 CKB GPT ACAT1 IL4I1 BDH1 DEGS2 LDHB ST3GAL3 PLA2G2C DGAT2 ATP5PO INPPL1 MAN2B2 MGAT2 HK3 GALNT7 B4GALT7 HK2 CYP7A1 PLA2G3 NT5C3A ALDH2 ALDH1A3 FCSK CHST12 ALDH7A1 LIPA GPAA1 CYP2C18 MVD HSD11B2 LAP3 ADH1C CES2 B3GALNT1 MTHFD1 ALDH3A2 PAFAH1B3 TRMT11 B3GAT3 OGDH PRPS2 GCAT ACP1 GNPNAT1 KMT5A

Column: NIHMS1658641-supplement-5.xlsx-Section_IV_-_Metabolic_GeneSet-Unnamed_15
Caption: native BJ parent cells at the fibroblast, iPSC, and MSC fates, respectively (Figure 5A; **Table S4**)
Genes (60): UCKL1 FUT8 AFMID PLA2G2E NMRK1 NEU3 LDHB UGT1A9 HK1 PLA2G2D SYNJ2 PANK2 ACADM UROS ADH1B SULT1E1 SDHB ADH1C POLR2K DGKZ PIGU PLA2G10 AGK HMGCR RBKS GCNT4 HADH HS3ST1 CHST7 ADH4 LDHC METTL2B ADH1A ADSL MTR GSTZ1 LARS2 ALG12 ARSA HEXA MARS2 PFKFB2 SCD NOS3 GFPT1 NANS MGST1 CA14 ACP2 ALOX15B GALT CEL ST8SIA5 IDUA MT-CO2 PHGDH ENOPH1 HADHA CYP8B1 TAT

Column: NIHMS1658641-supplement-5.xlsx-Section_IV_-_Metabolic_GeneSet-Unnamed_16
Caption: native BJ parent cells at the fibroblast, iPSC, and MSC fates, respectively (Figure 5A; **Table S4**)
Genes (64): PIP4K2B HADHB GLUD1 UST MTMR1 MT-CO1 HEXB ALDOA BHMT ALDH7A1 FARSB ALOX15 DDC DHODH NT5C1A ATIC SETMAR ACSM1 G6PC2 GBA3 DHDH GPT2 HACD1 HS3ST3B1 MIF NOS2 PGAP1 CYP2S1 ALDH3B1 B3GALT6 TKFC ECHS1 TUSC3 GALNT11 LDHD SPHK1 ADH5 ACP5 HYI ETNK1 IDH3A OGDH IDI1 UGDH PLA2G10 MCEE UGT2B11 DMGDH HK1 UPB1 BCO1 CHST6 MGST3 TM7SF2 HCCS SCLY HSD11B1 NME6 CYP39A1 PLA2G3 PLA2G2A HEXA GCNT2 BCAT1

Column: NIHMS1658641-supplement-5.xlsx-Section_IV_-_Metabolic_GeneSet-Unnamed_17
Caption: native BJ parent cells at the fibroblast, iPSC, and MSC fates, respectively (Figure 5A; **Table S4**)
Genes (59): GUSB BCAT2 AHCYL1 HMGCL ATP6AP1 CA9 HS3ST2 MAN1C1 TPMT GCNT1 DDO ADH1C B3GNT3 GSTA3 POLR1D CYB5R3 OGDH HADHA PIGT CH25H AGPAT3 HSD17B2 ALDH7A1 RDH10 PLCD3 CHST13 SDHC POLD3 ALDH3B2 UGT2B11 SGPL1 PLA2G4A HK3 TPH1 MTHFR ALDH9A1 UGT2A1 AARS2 MTMR2 QPRT HADHB NSDHL HEXA GSTO1 ADH7 NOS1 PAFAH2 DGKE SHMT2 GOT2 JMJD7-PLA2G4B PFKFB1 GLA SGSH ALDOC ACO2 ACAA1 HAGHL PLA2G12A

Column: NIHMS1658641-supplement-5.xlsx-Section_IV_-_Metabolic_GeneSet-Unnamed_18
Caption: native BJ parent cells at the fibroblast, iPSC, and MSC fates, respectively (Figure 5A; **Table S4**)
Genes (52): UGT2B10 PLA2G6 NEU3 COX8C ALDH9A1 CYP26A1 POLR2L HADHA SHMT2 ADH1A HSD17B3 PIKFYVE GALNT8 ADH4 GANC GGT7 AOC3 UGP2 ALDH3A2 CSGALNACT2 YARS1 DPM2 CDO1 GSTM1 CA1 ACSS1 B3GALT5 CYP4A22 IDH2 IL4I1 HS6ST1 AKR1B10 TREH GUSB PIGK DBH ACOX1 GOT2 CYP3A43 HEXB SRR SOAT2 PLA2G2A NAT1 PNPT1 ADSS1 DBT NAMPT GFPT1 ALDOB AWAT2 DGKD

Column: NIHMS1658641-supplement-5.xlsx-Section_IV_-_Metabolic_GeneSet-Unnamed_19
Caption: native BJ parent cells at the fibroblast, iPSC, and MSC fates, respectively (Figure 5A; **Table S4**)
Genes (53): HS3ST3A1 IDH1 AGPAT4 H6PD PLA2G5 UGT2B7 CYP21A2 PLA2G2E GLS ABO GGT5 UGT2B11 B3GAT2 PCCB PLA2G4A HADHA POLR2K GSTA5 ADH6 CES5A FPGT LCT NT5C NARS2 PGAM2 GPX7 ADH7 PCYT1A ALDH3A2 PIGY DPM1 ECHS1 GALNT14 FTMT PLA2G4E XYLB NAGLU DPYS FCSK ACOT1 BBOX1 SMPD4 IMPA1 ACY3 NME1-NME2 APIP LDHB GLUL AMY1A ADH5 PSAT1 DDC MT-CO3

Column: NIHMS1658641-supplement-5.xlsx-Section_IV_-_Metabolic_GeneSet-Unnamed_20
Caption: native BJ parent cells at the fibroblast, iPSC, and MSC fates, respectively (Figure 5A; **Table S4**)
Genes (51): PDE11A NDST2 GOT1 GSTO1 DGKH IMPA2 UGT2B4 PIGL ADH5 CYP2A13 HIBCH CYP2C9 ACYP2 UGT1A9 CSGALNACT1 ADH6 GANAB HEMK1 P4HA1 MAT2B GALK2 MGST2 AFMID COX5B B3GNT6 HSD17B1 B4GALT3 ACOT7 AKR1B1 ACO1 NANP PLA2G1B PLA2G12B GAD1 AMY1B BHMT PLA2G10 POLA2 KHK METTL2B UGT2B10 GSTA4 DPYD HEXA AMT NMNAT3 AASS PLA2G5 SGMS1 ALDH6A1 ALDH9A1

Column: NIHMS1658641-supplement-5.xlsx-Section_IV_-_Metabolic_GeneSet-Unnamed_21
Caption: native BJ parent cells at the fibroblast, iPSC, and MSC fates, respectively (Figure 5A; **Table S4**)
Genes (50): AKR1B1 HAL ADH1A ALG1 COX4I1 CHST3 UGT2A3 AWAT2 G6PC1 CYP19A1 PNP PIP5K1A B4GALT2 MAT1A GPX6 PGAM1 ACOX1 GAD1 GLDC MGST1 LDHAL6B CYB5R1 LCMT2 ME1 UPRT ADH1B PRPS1L1 PNLIPRP2 IDS HMGCL CYP1A1 GAD2 PIGV PLA2G4B ACER3 AMY1C PLA2G2A MLYCD ACSL6 C1GALT1 JMJD7-PLA2G4B PLA2G12B NDST4 POLD3 EHHADH ECHS1 MMAB IARS2 FBP1 ACLY

Column: NIHMS1658641-supplement-5.xlsx-Section_IV_-_Metabolic_GeneSet-Unnamed_22
Caption: native BJ parent cells at the fibroblast, iPSC, and MSC fates, respectively (Figure 5A; **Table S4**)
Genes (51): HS6ST3 MDH2 PLA2G4B CYP1A2 UROC1 AMY2A ADH1A UGT1A4 ACYP1 PNLIPRP1 DLD ATP6V0A4 FECH ALDH1A3 HADHA ASNS CYP17A1 KARS1 LCMT1 GOT2 CHST12 ST3GAL4 FMO1 ARSB PRPS1 ALDH9A1 GALNT18 ALDH7A1 PCCA GSTM4 ADH1B PIP5K1B IVD UGT2B7 PIGB FPGT CHPT1 NMNAT2 MTMR2 UGP2 ALDH3A2 POLR2L TAT CERK CANT1 HSD17B12 PLA2G4A CYP26C1 MGAT4A GSTA5 PLA2G2F
